Paper: PMC13772307
Source: Rummagene, which extracts columns of genes from supplementary tables. Genes are given as human symbols even where the study used another organism, and not in the table's order.

Column: 12859_2026_6561_MOESM1_ESM.docx-9-Gene_name
Genes (15): ANO2, ANO3, ANO4, ANO5, ANO6, ANO7, ANO9, ORAI1, PACC1, TMEM117, TMEM175, TMEM38B, TMEM63A, TMEM63B, TMEM63C

Column: 12859_2026_6561_MOESM1_ESM.docx-10-Gene_name
Genes (9): ANO1, ANO10, ORAI3, STING1, TMEM109, TMEM120A, TMEM150C, TMEM181, TMEM231
